Paper: PMC3517080
Source: Rummagene, which extracts columns of genes from supplementary tables. Genes are given as human symbols even where the study used another organism, and not in the table's order.

Column: v1.xml-Table_1-Protein_Name
Genes (9): CCT2, MYH9, NES, P4HB, PA2G4, VDAC1, YWHAE, YWHAH, YWHAQ
